Paper: PMC7224555
Gene lists read by software from the paper's tables and supplementary files (Rummagene). Names were converted to human gene symbols, whatever the organism studied; row order is not kept.

Column: pone.0233064.s006.xlsx-Sheet1-Gene
Caption: number related to immune response was mantle (175 transcripts) compared to gill (28 transcripts) (**S3**)  Differentially expressed genes (DEG) in mantle selected from enriched biological process and metabolic pathways related to non-self-recognition, internalisation and immune response.(XLSX)  Click here for additional data file
Genes (106): ABCB9 ACTB ADGRB2 ANPEP AP2S1 ARHGEF6 ARL2 ARPC5L BCL2L1 BIRC3 BIRC7 BRSK1 CACNB2 CALR CARD9 CASP7 CASP8 CASP9 CAT CAV1 CBL CD40LG CHMP5 CLTB COL6A3 COL6A5 COL6A6 CTSB CTTN CYBA DNMBP DUSP3 DYNC2H1 EGF EP300 FCER2 FGFR2 FLNA FZD10 HMCN1 HMCN2 HSPA1A HSPA5 IRF2 IST1 ITGA4 ITGB1 ITPR3 JAG1 LAPTM4A LITAF LRIG3 LRRC15 MAPT MDM2 MEGF10 MEGF6 MME MMEL1 MYL2 MYLK NAGPA NOX5 P2RX7 PDIA3 PMFBP1 PRDX6 PRG4 PSMD10 PTPA PTPN13 PTPRM RAB11B RIGI SH3GLB1 SLC11A1 SNX6 SOX2 SPTB SRC STING1 STK11 TBK1 THBS1 TLR2 TLR3 TLR4 TLR6 TM6SF1 TNFSF10 TNIP2 TRAF2 TRAF3 TRAF6 TRPM2 TUBA1A TUBA1C TUBB TUBB1 TUBB4B TYRP1 USP2 USP8 VPS25 WNT8A XIAP

Column: pone.0233064.s004.xlsx-Sheet1-Gene
Caption: Log2FC between -1.5 and +1.5 and FPKM > 0.3 from the transcriptome were selected (**S1 Table**)  Primers used to validate the transcriptome differentially expressed genes (DEG) analysis.(XLSX)  Click here for additional data file
Genes (6): CAT HEXA SRC TLR2 TLR3 TRAF3

Column: pone.0233064.s007.xlsx-Sheet1-Gene
Caption: to immune response was mantle (175 transcripts) compared to gill (28 transcripts) (S3 and **S4**)  Differentially expressed genes (DEG) in gill selected from enriched biological process and metabolic pathways related to non-self-recognition, internalisation and immune response.(XLSX)  Click here for additional data file
Genes (23): ABCB9 CASP2 CASP8 CAV1 CD200 CRK FCER2 FGFR2 GIMAP7 IST1 LAPTM4A MEGF10 MEGF6 MYD88 NFKBIA SLC11A1 THBS1 TLR4 TRAF3 TRPM2 USP2 USP8 XIAP
